Paper: PMC8895793
Source: Rummagene, which extracts columns of genes from supplementary tables. Genes are given as human symbols even where the study used another organism, and not in the table's order.

Column: 12920_2022_1198_MOESM1_ESM.doc-0-Gene_Symbol
Caption: cDNA synthesis were performed as previously published [25]. Oligoprimer pairs for DOCK2, DOCK5, DOCK6, ISG**1**  Additional file 1. Supplementary data
Genes (9): SQSTM1, PPIB, G6PD, DOCK6, DOCK2, DOCK5, HSD3B2, RAC1, ISG15

Column: 12920_2022_1198_MOESM1_ESM.doc-1-Co-expression
Caption: cDNA synthesis were performed as previously published [25]. Oligoprimer pairs for DOCK2, DOCK5, DOCK6, ISG**1**  Additional file 1. Supplementary data
Genes (28): CEBPA, DPEP3, MAP2K1, TOR1AIP1, CD44, ANKRD33, HELZ2, IRF9, IFI35, AHNAK2, TCF25, NR4A2, SRRM2, LILRB4, HEXA, HLA-A, PLD2, DEDD, UGT2A1, WASF2, OXA1L, CHMP6, FBN3, CIC, FLNB, YIF1A, IDH3A, TANK

Column: 12920_2022_1198_MOESM1_ESM.doc-1-Genetic_interaction
Caption: cDNA synthesis were performed as previously published [25]. Oligoprimer pairs for DOCK2, DOCK5, DOCK6, ISG**1**  Additional file 1. Supplementary data
Genes (18): CCDC7, MEOX2, PDE7B, THEMIS, TOR1AIP1, CNTNAP2, RFX3, PGAM2, TSPAN9, MAP3K5, TNRC6C, REXO2, CCN2, TANK, RAPGEF1, PCLO, CCDC171, JADE1

Column: 12920_2022_1198_MOESM1_ESM.doc-1-Physical_interaction
Caption: cDNA synthesis were performed as previously published [25]. Oligoprimer pairs for DOCK2, DOCK5, DOCK6, ISG**1**  Additional file 1. Supplementary data
Genes (18): ZBTB11, CHDH, MCM5, TRMT61B, CD44, DNAI2, AIMP1, CUL2, MLH1, TRIB3, RARS1, LUC7L, MYO1E, LLGL2, SRRM2, MRPS9, FLNB, NDUFA5
